Source: Rummagene, which extracts columns of genes from supplementary tables. Genes are given as human symbols even where the study used another organism, and not in the table's order.

Genes (835): ABCF1 ACAT2 ACP1 ACTB ACTG1 ACTL6A ACTR3 ACYP1 ADGRE5 ADRM1 AIP AKT1 ALYREF ANAPC11 ANAPC15 ANKRD36C ANLN ANP32A ANP32B ANP32E ANXA5 ANXA6 AP2S1 APOBEC3C APOBEC3G APOBEC3H ARF5 ARHGAP11A ARHGAP19 ARHGDIA ARHGDIB ARID4B ARL6IP1 ARL6IP6 ARPC1B ARPC2 ARPC4 ARPC5 ARPC5L ARPP19 ASF1B ASPM ATAD2 ATAD5 ATP5F1E ATP5IF1 ATP5MC1 ATP5MC3 ATP5MF ATP5MG ATP5PF AURKA AURKAIP1 AURKB BACC1 BANF1 BARD1 BATF BAX BAZ1B BCL11B BCL2L12 BCL7C BICDL1 BIRC5 BLOC1S1 BLVRA BOLA3 BRCA1 BRCA2 BRD7 BTG3 BUB1 BUB1B BUB3 BUD31 C12orf75 C1orf35 C21orf58 CACYBP CALM2 CALM3 CALR CAPZB CARHSP1 CASP3 CBX1 CBX3 CBX5 CCDC12 CCDC141 CCDC167 CCDC34 CCL5 CCNA2 CCNB1 CCNB2 CCT2 CCT3 CCT5 CCT6A CCT7 CD2 CD247 CD27 CD3D CD3E CD3G CD70 CD82 CD8A CD8B CD96 CD99 CDC20 CDC25B CDC45 CDC6 CDCA2 CDCA3 CDCA4 CDCA5 CDCA8 CDK1 CDK2AP2 CDK5RAP2 CDKN2A CDKN2C CDKN2D CDKN3 CDT1 CENPA CENPE CENPF CENPH CENPK CENPM CENPN CENPU CENPW CENPX CEP152 CEP55 CEP57 CFL1 CHAF1A CHCHD2 CHD3 CHEK1 CHMP4A CIAO2B CIP2A CIT CKAP2 CKAP2L CKAP5 CKLF CKS1B CKS2 CLEC2D CLIC1 CLSPN CMC2 CNN2 CNTRL COMMD4 COPE COPS3 CORO1A COTL1 COX17 COX20 COX5A COX6A1 COX6B1 COX6C COX7A2 COX7B COX8A COXFA4 CRIP1 CRTAM CSK CST7 CTCF CTLA4 CTPS1 CTSW CWC25 CXCL13 CXCR3 DAZAP1 DBF4 DBI DBNL DCK DCP2 DCPS DCTN3 DCTPP1 DCXR DDB2 DDX39A DDX46 DECR1 DEK DENND2D DEPDC1 DEPDC1B DGKZ DGUOK DHFR DIAPH3 DLGAP5 DNAJC1 DNAJC8 DNAJC9 DNMT1 DRAP1 DTL DTYMK DUSP4 DUT DYNC2I2 DYNLL1 DYNLT2B E2F1 E2F8 EBP ECT2 EIF2S2 EIF5A ELOB ELP5 EMB EMC9 ENC1 ENO1 ENSA ENTPD1 EOMES ERH ESCO2 ETFB EVL EWSR1 EXOSC8 EXOSC9 EZH2 FABP5 FAM111A FAM111B FANCD2 FANCI FAS FBXO5 FDPS FEN1 FIBP FNBP1 FOXM1 FXYD2 GALM GALNT1 GAPDH GATA3 GFUS GGCT GGH GGNBP2 GINS2 GLRX5 GMFG GMNN GMPS GNG2 GNG5 GRK2 GRK6 GSDMD GSTP1 GTF3C6 GTPBP8 GTSE1 GZMA GZMB GZMK H1-10 H1-2 H1-3 H1-4 H1-5 H2AC11 H2AC12 H2AC14 H2AC16 H2AC20 H2AX H2AZ1 H2AZ2 H2BC9 H3C2 H3C4 H4C3 HADH HAT1 HAUS1 HBS1L HDAC1 HDGF HELLS HINT1 HINT2 HIRIP3 HJURP HLA-A HLA-DRB1 HLA-F HMGB1 HMGB2 HMGB3 HMGN1 HMGN2 HMGN3 HMGXB4 HMMR HNRNPA1 HNRNPA2B1 HNRNPA3 HNRNPAB HNRNPD HNRNPF HNRNPL HNRNPLL HNRNPM HNRNPR HP1BP3 HPRT1 HRAS HSD17B10 ICOS IDH2 IFI16 IFI27L1 IFI27L2 IFNG IFT25 IKZF3 IL21R IL2RG IL32 ILF2 ILF3 INCENP ITGA4 ITGAE ITGB1BP1 ITGB3BP ITM2A JPT1 KHDRBS1 KIF11 KIF14 KIF15 KIF20B KIF21A KIF22 KIF23 KIF2A KIF2C KIF4A KIF5B KIFC1 KMT2A KNL1 KNSTRN KPNA2 KPNB1 KRR1 LAG3 LAT LBR LCK LCP1 LDHB LGALS1 LIG1 LIMD2 LIME1 LMNB1 LMNB2 LRR1 LSM2 LSM3 LSM4 LSM5 LSM6 LSM7 LSM8 LSP1 LUC7L2 LYST MACROH2A1 MAD2L1 MAD2L2 MAGOH MAGOHB MANF MAP2K2 MASTL MAZ MBD2 MCM10 MCM3 MCM4 MCM5 MCM6 MCM7 MCRIP1 MDH1 MED30 MELK MGME1 MIS18BP1 MKI67 MND1 MPC2 MRPL11 MRPL13 MRPL47 MRPL51 MRPL52 MRPL57 MRPS16 MRPS34 MSI2 MT1E MT1X MT2A MXD3 MYBL2 MYL6 MYL6B MYO1G MZT1 MZT2A MZT2B NAA38 NAB1 NABP2 NAP1L1 NAP1L4 NASP NCAPD2 NCAPD3 NCAPG NCAPG2 NCAPH NCAPH2 NCOR2 NDC80 NDUFA11 NDUFA12 NDUFA13 NDUFA2 NDUFA6 NDUFA7 NDUFAB1 NDUFAF3 NDUFB1 NDUFB11 NDUFB2 NDUFB3 NDUFB8 NDUFC2 NDUFS6 NDUFS8 NDUFV1 NEDD8 NEK2 NELFCD NFATC2IP NHERF1 NIN NKG7 NME1 NONO NOP56 NOP58 NPM1 NSD2 NUCB2 NUCKS1 NUCLEOLIN NUDC NUDCD2 NUDT1 NUDT21 NUDT5 NUF2 NUP210 NUP37 NUP50 NUSAP1 NUTF2 OASL ODC1 OPTN ORC6 OTULIN OXCT1 PA2G4 PAFAH1B3 PARK7 PARP1 PARPBP PAXX PBK PCLAF PCMT1 PCNA PCNT PDAP1 PDCD1 PDCD5 PDIA6 PDS5B PET100 PFN1 PGAM1 PGP PHB1 PHF19 PHPT1 PIMREG PIN1 PKM PKMYT1 PLEKHJ1 PLK1 PLP2 PMAIP1 PMF1 PMVK PNN POC1A POLD2 POLD3 POLR1H POLR2G POLR2K POLR2L POLR3K POP4 POP5 PPDPF PPIA PPM1G PPP1CA PPP1CC PPP1R35 PPP4C PPP6R1 PRC1 PRDX2 PRDX3 PRF1 PRKDC PRPSAP1 PRR11 PSIP1 PSMA1 PSMA2 PSMA3 PSMA4 PSMA5 PSMA6 PSMA7 PSMB1 PSMB10 PSMB2 PSMB3 PSMB6 PSMB8 PSMB9 PSMC2 PSMC3 PSMC5 PSMD1 PSMD11 PSMD13 PSMD14 PSMD2 PSMD7 PSMD8 PSME1 PSME2 PSTPIP1 PTBP1 PTGES3 PTMA PTMS PTPN7 PTTG1 PUF60 PXMP2 RAB27A RAB5IF RAB8A RABL6 RAC2 RACGAP1 RAD21 RAD23A RAD51 RAD51AP1 RAD51C RALY RAN RANBP1 RANGAP1 RASAL3 RASGRP1 RBBP4 RBBP7 RBM17 RBM25 RBM8A RBMX RBX1 RECQL RFC2 RFC4 RGS1 RHEB RHOA RHOH RNASEH2B RNASEH2C RNF157 RNF167 RNF19A RNPS1 ROMO1 RPA3 RPL39L RPLP1 RPS27L RPSA RRM1 RRM2 RRP7A RSRC2 RTRAF RUNX3 SAC3D1 SAE1 SAMD1 SARNP SDF2L1 SEC11C SELENOH SEM1 SEPTIN1 SEPTIN6 SEPTIN7 SET SF3B2 SF3B5 SF3B6 SFPQ SFXN1 SGO1 SGO2 SH2D1A SH2D2A SH3GLB2 SH3KBP1 SHCBP1 SIRPG SIT1 SIVA1 SKA1 SKA2 SKA3 SKAP1 SLA SLBP SLC25A5 SLC2A4RG SLF1 SMC1A SMC2 SMC3 SMC4 SMIM43 SNAP47 SNRNP25 SNRNP40 SNRPA SNRPA1 SNRPB SNRPC SNRPD1 SNRPD2 SNRPD3 SNRPE SNRPF SNRPG SOD1 SP140 SPAG5 SPC24 SPC25 SPCS2 SPDL1 SPN SRI SRP9 SRPK1 SRRM1 SRRT SRSF10 SRSF2 SRSF3 SRSF4 SRSF7 SRSF9 SSNA1 SSRP1 STMN1 SUB1 SUMO1 SUMO2 SUMO3 SUN2 SUPT16H SUZ12 SYNE2 TACC3 TAF15 TALDO1 TAP1 TBC1D10C TCF19 TEDC1 TEX30 TFDP1 THEMIS THRAP3 TIGIT TIMM10 TIPRL TK1 TMA7 TMEM106C TMEM160 TMEM238 TMEM258 TMPO TMSB10 TMSB4X TNFRSF9 TNFSF9 TOMM5 TOP2A TOPBP1 TOX TOX2 TPGS2 TPI1 TPM3 TPR TPRKB TPX2 TRAPPC1 TRAT1 TRIM28 TRIM59 TRIR TRMT112 TRNAU1AP TROAP TTF2 TTK TTN TUBA1B TUBA1C TUBA4A TUBB TUBB4B TUBG1 TXNDC17 TXNL4A TYMS UBALD2 UBB UBE2A UBE2C UBE2I UBE2L3 UBE2M UBE2S UBE2T UBL5 UCP2 UFD1 UHRF1 UQCC2 UQCR10 UQCRH UQCRQ USP1 VBP1 VCAM1 VDAC3 VPS29 VRK1 WDR1 WDR54 WDR76 WEE1 WNK1 XCL1 XCL2 XPO1 XRCC5 XRCC6 YEATS4 YWHAB YWHAQ ZDHHC12 ZFP91 ZNF706 ZWINT
Column: 41421_2022_415_MOESM4_ESM.xlsx-Proliferative_CD8_T_cell-gene
Caption: 15 cell types in the scRNA-seq dataset (Fig. 1b, c and Supplementary Tables S2, **S3**)  Supplementary Table S3

Genes (652): ACAA1 ACOT9 ACTB ACTG1 ACTR2 ACTR3 ADA2 ADAM28 ADAM8 ADISSP AHR AIF1 AKAP13 AKIRIN2 ALCAM ALDH2 ANP32B ANPEP ANXA2 ANXA5 AOAH AP1S2 AP2S1 APEX1 APRT AREG ARF5 ARF6 ARL4C ARL5B ARL8B ARPC1B ARPC2 ARPC3 ARPC4 ARPC5 ATF3 ATF5 ATG3 ATP13A3 ATP1B3 ATP2B1 ATP5F1E ATP5MC2 ATP5MC3 ATP5MF ATP5MG ATP6V0B ATP6V0D1 ATP6V1F AXL B3GNT5 BACH1 BASP1 BATF3 BAZ1A BCL11A BCL2 BCL2A1 BCL2L11 BHLHE40 BHLHE41 BID BLOC1S6 BRI3 BRK1 BTF3 C1QBP C1orf162 C1orf54 CADM1 CALHM6 CAMK2D CAP1 CAPG CASP1 CAT CCDC88A CCR7 CD1C CD1D CD1E CD300A CD300LB CD302 CD4 CD40 CD44 CD48 CD55 CD74 CD83 CD86 CDK2AP1 CDKN1A CEBPD CEP170 CFL1 CFLAR CFP CHMP1B CIB1 CIITA CKLF CKS2 CLEC10A CLEC4A CLEC5A CLEC7A CLEC9A CLIC2 CLNS1A CMTM6 CNN2 CNPY3 COMMD6 COTL1 COX4I1 COX5A COX7A2L COXFA4 COXFA4L3 CPNE3 CPVL CREB5 CREM CSF1R CSF2RA CST3 CSTA CSTB CTSH CTSS CTSZ CXCL16 CXCL8 CXCR4 CYBA CYBB CYCS CYP2S1 CYRIA CYRIB CYTIP DAPP1 DBI DBNL DDX21 DENND1B DNAJC4 DNASE1L3 DOCK2 DPYSL2 DSE DUSP4 DUSP5 EDEM1 EEF1A1 EEF1B2 EEF1G EFHD2 EIF3E EIF3F EIF3H EIF3K EIF3L EIF3M EIF4A1 EIF4A3 EIF4E EMILIN2 EMP3 ENSA EPSTI1 ERCC1 EREG ERP29 ETF1 ETV3 ETV6 EVI2B EZR FAU FCER1A FCER1G FCGR1A FCGR2A FCGR2B FCGRT FCN1 FGD2 FGL2 FLT3 FNIP2 FOSL2 FPR1 FPR3 FTH1 FUOM G0S2 GABARAP GABARAPL1 GABARAPL2 GADD45B GAPT GCA GDI2 GK GLA GLIPR1 GLIPR2 GLUL GNA13 GNA15 GNAI2 GNG10 GNG5 GPAT3 GPR157 GPR183 GPR35 GPX4 GRB2 GRN GSTP1 GZF1 H3-3A HACD4 HADHA HAVCR2 HBEGF HCAR2 HCK HCLS1 HDAC9 HERPUD1 HIC1 HIF1A HIGD2A HLA-DMA HLA-DMB HLA-DOA HLA-DOB HLA-DPA1 HLA-DPB1 HLA-DQA1 HLA-DQA2 HLA-DQB1 HLA-DRA HLA-DRB1 HLA-DRB5 HMGA1 HMGN1 HNRNPU HPS5 ID2 IDO1 IER3 IER5 IFI30 IFNGR1 IFNGR2 IGFLR1 IGSF6 IL13RA1 IL18 IL1B IL1R2 IL1RN IL4I1 INSIG1 IRF2BP2 IRF4 IRF7 IRF8 ITGAX ITGB2 JAK2 JAML JARID2 JMJD1C KCNK6 KCTD12 KDM6B KLF4 KYNU LACTB LAMTOR1 LAMTOR2 LAP3 LAPTM5 LAT2 LCP1 LDLRAD4 LGALS1 LGALS2 LGALS3 LGALS9 LILRB3 LIMS1 LITAF LPCAT2 LRRFIP1 LSP1 LST1 LY86 LY96 LYN LYZ MACROH2A1 MAFF MALT1 MAN2B1 MAP2K3 MAP3K8 MARCHF1 MARCKSL1 MAT2A MCL1 MEF2A MEF2C METRNL MNDA MOB1A MPEG1 MS4A6A MS4A7 MT-CO2 MTDH MTHFD2 MXD1 MYD88 MZT2A NAAA NABP1 NACA NAF1 NAGA NAMPT NANS NAP1L1 NCF2 NDEL1 NDUFB5 NFE2L2 NFKB1 NFKBIA NFKBID NFKBIE NGLY1 NIBAN1 NINJ1 NLRP3 NME2 NOPCHAP1 NPC2 NQO2 NR4A2 NR4A3 NRARP OAZ1 OGFRL1 OLR1 OSBPL8 OTUD1 OTULINL OXSR1 P2RY13 PABPC1 PABPC4 PAK1 PARVG PCBP1 PCBP2 PDE4A PDE4B PEA15 PFDN5 PFKFB3 PFN1 PGLS PHACTR1 PHLDA2 PICALM PIM3 PKIB PLAC8 PLAU PLAUR PLBD1 PLD4 PLEK PLEKHO1 PLSCR1 PLXDC2 POLD4 POLR1F POMP POU2F2 PPA1 PPIA PPIF PPP1CB PPP1R14B PPT1 PRCP PRELID1 PRMT9 PSAP PSMB3 PSME2 PTGER4 PTGS2 PTP4A2 PTPN1 PTPN2 PTPN6 PTPRE PTRHD1 PTX3 PYCARD RAB11FIP1 RAB20 RAB31 RAB32 RAB7A RAB7B RAC1 RACK1 RALA RANBP2 RASGEF1B RASSF2 RASSF4 RASSF5 RBM3 RBPJ RCC2 REL RETN RGCC RGS1 RGS10 RGS18 RGS2 RHEB RHOQ RILPL2 RIN3 RIPK2 RNASE6 RNASEK RNASET2 RNF130 RNH1 RPL10 RPL10A RPL11 RPL12 RPL13 RPL13A RPL14 RPL15 RPL17 RPL18 RPL18A RPL19 RPL21 RPL22 RPL23 RPL23A RPL24 RPL26 RPL27 RPL27A RPL28 RPL29 RPL3 RPL30 RPL31 RPL32 RPL34 RPL35 RPL35A RPL36 RPL36A RPL37 RPL37A RPL39 RPL4 RPL41 RPL5 RPL6 RPL7 RPL7A RPL8 RPL9 RPLP0 RPLP1 RPLP2 RPS10 RPS11 RPS12 RPS13 RPS14 RPS15 RPS15A RPS16 RPS17 RPS18 RPS2 RPS20 RPS21 RPS23 RPS24 RPS28 RPS29 RPS3A RPS4X RPS5 RPS6 RPS7 RPS8 RPS9 RPSA RTN1 RTN4 RUFY3 RUNX1 S100A10 S100A11 S100A4 S100B SAMHD1 SAT1 SATB1 SCO2 SDS SEC11A SEC61B SEPTIN6 SERF2 SERP1 SERPINB1 SERPINB9 SERPINF1 SGK1 SH2B3 SH3BGRL SH3BGRL3 SHTN1 SLAMF7 SLAMF8 SLC15A3 SLC16A10 SLC25A19 SLC25A3 SLC25A33 SLC25A5 SLC25A6 SLC31A2 SLC43A2 SLC8A1 SMAP2 SMCO4 SMDT1 SMIM14 SNX3 SOD2 SPAG9 SPI1 SPIB SPINT2 SRA1 SRGN SSR1 SSR3 ST8SIA4 STK38L STX11 SUPT4H1 SYAP1 SYK SYNGR2 TACSTD2 TAF10 TAGLN2 TALDO1 TAMALIN TAOK3 TASL TCOF1 TET2 TGIF1 THBD THEMIS2 TIMP1 TIPARP TKT TMEM123 TMEM14C TMSB10 TMSB4X TNFAIP8 TNFRSF10B TNFRSF1B TNFSF13B TOMM6 TOR3A TPM3 TPM4 TPMT TPP1 TPT1 TRABD TRAF1 TREM1 TRIB1 TRMT6 TSPAN33 TSPO TUBA1A TUBA1B TWF2 TXN TYMP TYROBP UBA52 UBE2D3 UCHL3 UCP2 UPP1 UQCRH UVRAG VAMP8 VASP VDR VEGFA VIM VMO1 VPS35 WARS1 WAS WDFY4 XCR1 YBX1 YBX3 YWHAH ZFAND5 ZNF331 ZNF385A ZYX
Column: 41421_2022_415_MOESM4_ESM.xlsx-Dendritic_cell-gene
Caption: 15 cell types in the scRNA-seq dataset (Fig. 1b, c and Supplementary Tables S2, **S3**)  Supplementary Table S3

Genes (841): A2M AANAT ACE ACE2 ACTR2 ADA ADAM10 ADAM12 ADAM15 ADAM17 ADAM2 ADAM23 ADAM28 ADAM9 ADAMTS3 ADCYAP1 ADIPOQ ADM ADM2 AFDN AGRN AGRP AGT AGTRAP AHSG ALB ALKAL1 ALKAL2 ALOX5AP AMELX AMELY AMH ANG ANGPT1 ANGPT2 ANGPT4 ANGPTL1 ANGPTL2 ANGPTL3 ANGPTL4 ANOS1 ANXA1 APELA APLN APOA1 APOA2 APOA4 APOB APOC1 APOC2 APOC3 APOC4 APOD APOE APP AREG ARF1 ARF4 ARF6 ARPC5 ARTN ASIP AVP AZGP1 B2M BCAN BDNF BGN BMP1 BMP10 BMP15 BMP2 BMP3 BMP4 BMP5 BMP6 BMP7 BMP8A BMP8B BSG BST1 BST2 BTC BTLA C1QA C1QB C1QTNF1 C1QTNF5 C3 C4A C4B C4BPA C5 CADM1 CALCA CALCB CALM1 CALM2 CALM3 CALML3 CALR CAMP CCK CCL1 CCL11 CCL13 CCL14 CCL15 CCL16 CCL17 CCL18 CCL19 CCL2 CCL20 CCL21 CCL22 CCL23 CCL24 CCL25 CCL26 CCL27 CCL28 CCL3 CCL3L1 CCL3L3 CCL4 CCL5 CCL7 CCL8 CCN1 CCN2 CCN3 CCN6 CD14 CD160 CD2 CD200 CD24 CD244 CD274 CD34 CD40LG CD55 CD58 CD59 CD5L CD6 CD70 CD80 CD84 CD86 CD99 CDH1 CEACAM1 CEACAM16 CEACAM5 CEACAM6 CEL CER1 CFC1 CFH CGA CGB3 CGN CHAD CKLF CLCF1 CLEC2A CLEC2B CLEC2D CLEC3A CNTF CNTN2 CNTN3 CNTN4 COL11A1 COL14A1 COL16A1 COL18A1 COL1A1 COL1A2 COL2A1 COL3A1 COL4A1 COL4A2 COL4A3 COL4A4 COL4A5 COL4A6 COL5A1 COL5A2 COL5A3 COL6A1 COL6A2 COL6A3 COL7A1 COL8A1 COL8A2 COL9A1 COL9A2 COL9A3 COLQ COMP CORT CP CPAMD8 CRH CRIPTO CRISP2 CRISP3 CRP CSF1 CSF2 CSF3 CSH1 CSH2 CSHL1 CTF1 CTHRC1 CUBN CX3CL1 CXCL1 CXCL10 CXCL11 CXCL12 CXCL13 CXCL14 CXCL16 CXCL17 CXCL2 CXCL3 CXCL5 CXCL6 CXCL8 CXCL9 DCN DEFB1 DEFB103A DEFB103B DEFB106A DEFB4A DHH DKK1 DKK2 DKK3 DKK4 DLK1 DLK2 DLL1 DLL3 DLL4 DMP1 DRAXIN DSC1 DSC2 DSC3 DSCAM DSPP EBI3 EDA EDIL3 EDN1 EDN2 EDN3 EFEMP1 EFEMP2 EFNA1 EFNA2 EFNA3 EFNA4 EFNA5 EFNB1 EFNB2 EFNB3 EGF EPGN EPO EREG F10 F11 F12 F13A1 F2 F7 F8 F9 FABP5 FADD FAM3C FARP2 FASLG FAT4 FBLN1 FBLN2 FBN1 FCN2 FGA FGB FGF1 FGF10 FGF11 FGF12 FGF13 FGF14 FGF16 FGF17 FGF18 FGF19 FGF2 FGF20 FGF21 FGF22 FGF23 FGF3 FGF4 FGF5 FGF6 FGF7 FGF8 FGF9 FGG FGL1 FLT3LG FN1 FSHB FST FYN GAD1 GAL GALP GAS6 GAST GC GCG GDF1 GDF10 GDF11 GDF15 GDF2 GDF5 GDF6 GDF7 GDF9 GDNF GH1 GH2 GHRH GHRL GIP GNAI2 GNAS GNB3 GNRH1 GNRH2 GPC3 GPHA2 GPI GREM1 GRN GRP GSTM2 GSTO1 GSTP1 GUCA2A GUCA2B GZMB HAS2 HAVCR1 HBEGF HCRT HDC HEBP1 HGF HLA-A HLA-B HLA-C HLA-E HLA-G HMGB1 HP HPX HRAS HRG HSP90AA1 HSP90B1 HSPA1A HSPA4 HSPA8 HSPG2 IAPP IBSP ICAM1 ICAM2 ICAM3 ICAM4 ICAM5 ICOSLG IFNA10 IFNA13 IFNA14 IFNA16 IFNA17 IFNA2 IFNA21 IFNA4 IFNA5 IFNA6 IFNA7 IFNA8 IFNB1 IFNE IFNG IFNL1 IFNL2 IFNL3 IFNW1 IGF1 IGF2 IGFBP4 IGFL1 IGFL2 IGFL3 IHH IL10 IL11 IL12A IL12B IL13 IL15 IL16 IL17A IL17B IL17C IL17F IL18 IL19 IL1A IL1B IL1RN IL2 IL20 IL21 IL22 IL23A IL24 IL25 IL26 IL27 IL3 IL31 IL33 IL34 IL36A IL36B IL36G IL37 IL38 IL4 IL5 IL6 IL7 IL9 INHA INHBA INHBB INHBC INHBE INS INSL3 INSL5 IRAK4 ITGB3BP ITIH2 IZUMO1 JAG1 JAG2 JAM3 KISS1 KITLG KLK3 KNG1 KRTAP4-12 L1CAM LACRT LAMA1 LAMA2 LAMA3 LAMA4 LAMA5 LAMB1 LAMB2 LAMB3 LAMC1 LAMC2 LAMC3 LCN1 LCN2 LEFTY1 LEFTY2 LEP LGALS1 LGALS3BP LGALS8 LGALS9 LHB LIF LIN7C LIPC LIPH LMAN1 LPA LPL LRIG1 LRIG2 LRP1B LRPAP1 LTA LTB LTBP1 LTBP3 LTF LUM LY86 LY9 LYPD3 LYZ MADCAM1 MATN1 MBL2 MDK MEGF10 MELTF MEPE MFAP2 MFAP5 MFGE8 MFNG MIA MICA MICB MIF MLN MMP1 MMP12 MMP13 MMP2 MMP7 MMP9 MSMB MST1 MSTN MTMR4 MUC2 MUC7 MYOC NAMPT NCAM1 NCAN NCR3LG1 NDP NECTIN1 NECTIN2 NECTIN3 NGF NID1 NID2 NLGN1 NLGN2 NLGN3 NMB NMS NMU NODAL NPB NPFF NPNT NPPA NPPB NPPC NPS NPTX1 NPTX2 NPVF NPW NPY NRG1 NRG2 NRG3 NRG4 NRTN NTF3 NTF4 NTN1 NTN3 NTN4 NTNG1 NTNG2 NTS NUCB2 NXPH1 NXPH2 NXPH3 OBP2A OLFM2 OMG ORM1 OSM OSTN OXT P4HB PCSK1N PCSK9 PDAP1 PDCD1LG2 PDGFA PDGFB PDGFC PDGFD PDX1 PDYN PENK PF4 PGF PI3 PIGA PIGF PIP PKM PLA2G10 PLAT PLAU PLG PLTP PMCH PNOC PODXL PODXL2 POMC PON2 PPBP PPY PRG4 PRL PRLH PRND PROC PROK1 PROK2 PROS1 PRSS23 PSAP PSEN1 PSPN PTDSS1 PTGS2 PTH PTH2 PTHLH PTMA PTN PTPN11 PTPN6 PVR PYY QDPR QRFP RAET1E RAET1G RAET1L RARRES2 RBP3 RBP4 RELN REN RETN RGMA RGMB RIMS1 RIMS2 RLN1 RLN2 RLN3 RNASE2 RPH3A RPS19 RSPO1 RSPO2 RSPO3 RSPO4 RTN4 S100A1 S100A10 S100A12 S100A4 S100A8 S100A9 S100B SAA1 SCGB1A1 SCGB3A1 SCGB3A2 SCT SELPLG SEMA3A SEMA3B SEMA3C SEMA3D SEMA3E SEMA3F SEMA3G SEMA4A SEMA4B SEMA4C SEMA4D SEMA4F SEMA4G SEMA5A SEMA6A SEMA6D SEMA7A SERPINA1 SERPINA7 SERPINC1 SERPINE1 SERPINE2 SERPING1 SFRP1 SFRP2 SFTPA1 SFTPA2 SFTPD SHANK1 SHANK2 SHBG SHH SLAMF1 SLAMF6 SLAMF7 SLIT1 SLIT2 SLIT3 SLPI SLURP1 SORBS1 SOST SOSTDC1 SPINK1 SPINT1 SPON2 SPP1 SPTAN1 SPTBN2 SPX SST ST6GAL1 SYK SYTL3 TAC1 TAC3 TAC4 TCN2 TCTN1 TF TFF1 TFF2 TFPI TG TGFA TGFB1 TGFB2 TGFB3 TGM2 TGS1 THBS1 THBS2 THPO TIMD4 TIMP1 TIMP2 TIMP3 TLN1 TNC TNF TNFRSF14 TNFSF10 TNFSF11 TNFSF12 TNFSF13 TNFSF13B TNFSF14 TNFSF15 TNFSF18 TNFSF4 TNFSF8 TNFSF9 TPH1 TRH TSHB TSLP UCN UCN2 UCN3 ULBP1 ULBP2 ULBP3 UTS2 UTS2B VASP VCAM1 VCAN VCL VEGFA VEGFB VEGFC VEGFD VIM VIP VTN VWF WIF1 WNT1 WNT11 WNT16 WNT2 WNT2B WNT3 WNT3A WNT4 WNT5A WNT5B WNT6 WNT7A WNT7B WNT8A WNT8B WNT9B XCL1 XCL2 YARS1 ZG16B ZP3
Column: 41421_2022_415_MOESM9_ESM.xlsx-Ligand-Receptor_pairs-Unnamed_1
Caption: multiple ligand–receptor resources from previous studies98–100 and obtained 3471 human ligand–receptor pairs (Supplementary Table **S8**)  Supplementary Table S8

Genes (808): A1BG ABCA1 ACKR1 ACKR2 ACKR3 ACKR4 ACKR5 ACVR1 ACVR1B ACVR1C ACVR2A ACVR2B ACVRL1 ADCY1 ADCY7 ADCY8 ADCY9 ADCYAP1R1 ADGRB2 ADGRE2 ADGRE5 ADGRG1 ADGRL1 ADGRL2 ADGRL4 ADGRV1 ADIPOR1 ADIPOR2 ADORA1 ADORA2A ADORA2B ADRA2A ADRA2B ADRB2 ADRB3 AGER AGR2 AGTR1 AGTR2 ALCAM ALK ALOX5 AMFR AMHR2 ANTXR1 APCDD1 APLNR APLP1 APLP2 AQP1 AQP5 AQP6 AR ART1 ASGR1 ASGR2 ATP1A3 ATP6AP2 ATRN AVPR1A AVPR1B AVPR2 AXL BAMBI BCAM BDKRB1 BDKRB2 BEX3 BMPR1A BMPR1B BMPR2 BOC BRS3 BTLA C1QBP C3AR1 C5AR1 C5AR2 CACNA1C CADM1 CALCR CALCRL CANX CATSPER1 CAV1 CCBE1 CCKAR CCKBR CCR1 CCR10 CCR2 CCR3 CCR4 CCR5 CCR6 CCR7 CCR8 CCR9 CCRL2 CD151 CD163 CD177 CD180 CD19 CD1A CD1B CD1D CD2 CD200R1 CD209 CD22 CD226 CD247 CD27 CD28 CD300LF CD33 CD36 CD3D CD3G CD4 CD40 CD44 CD46 CD47 CD48 CD5 CD53 CD63 CD68 CD69 CD72 CD74 CD79A CD80 CD81 CD82 CD84 CD9 CD93 CD96 CDH10 CDH2 CDH5 CDH7 CDON CELSR1 CELSR2 CFTR CHRM1 CHRM3 CHRNA4 CHRNA7 CLDN2 CLDN4 CLEC10A CLEC12A CLEC4M CMKLR1 CMKLR2 CNGA2 CNR1 CNR2 CNTFR CNTN1 CNTNAP1 CNTNAP2 COL13A1 COL17A1 CR1 CR2 CRHR1 CRHR2 CRLF1 CRTAM CSF1R CSF2RA CSF2RB CSF3R CSPG4 CTLA4 CX3CR1 CXCR1 CXCR2 CXCR3 CXCR4 CXCR5 CXCR6 DCBLD2 DCC DCHS1 DDR1 DDR2 DPP4 DRD2 DRD4 DSG1 DSG2 DSG3 DYSF EDA2R EDAR EDNRA EDNRB EGFR ENG ENPEP EPHA1 EPHA10 EPHA2 EPHA3 EPHA4 EPHA5 EPHA6 EPHA7 EPHA8 EPHB1 EPHB2 EPHB3 EPHB4 EPHB6 EPOR ERAP1 ERBB2 ERBB3 ERBB4 ERG28 ESAM ESR1 EZR F11R F2R F2RL1 F2RL2 F2RL3 F3 FAP FAS FCER1A FCGR1A FCGR2A FCRL4 FFAR2 FGFR1 FGFR2 FGFR3 FGFR4 FGFRL1 FLRT3 FLT1 FLT3 FLT4 FPR1 FPR2 FPR3 FSHR FXYD6 FZD1 FZD10 FZD2 FZD3 FZD4 FZD5 FZD6 FZD7 FZD8 FZD9 GABBR2 GALR1 GALR2 GALR3 GAS1 GCGR GFRA1 GFRA2 GFRA3 GFRA4 GFRAL GHR GHRHR GHSR GIPR GJB2 GLP1R GLP2R GLRA2 GNRHR GP1BA GP1BB GP6 GP9 GPC1 GPC2 GPC4 GPC5 GPER1 GPIHBP1 GPNMB GPR135 GPR151 GPR171 GPR20 GPR25 GPR35 GPR37 GPR37L1 GPR39 GPR42 GPR75 GPR84 GPRC6A GRIN2A GRIN2B GRIN2C GRIN2D GRM1 GRM3 GRM4 GRM5 GRM7 GRPR GUCY2C GUCY2D HAVCR1 HAVCR2 HCRTR1 HCRTR2 HFE HHIP HJV HLA-F HMMR HRH1 HRH2 HRH3 HRH4 HTR1A HTR1B HTR1D HTR1E HTR1F HTR2A HTR2B HTR2C HTR4 HTR5A HTR6 HTR7 ICOS IFITM1 IFNAR1 IFNAR2 IFNGR1 IFNGR2 IFNLR1 IGF1R IGF2R IGFLR1 IL10RA IL10RB IL11RA IL12RB1 IL12RB2 IL13RA1 IL13RA2 IL15RA IL17RA IL17RB IL17RC IL17RE IL18BP IL18R1 IL18RAP IL1R1 IL1R2 IL1RAP IL1RAPL1 IL20RA IL20RB IL21R IL22RA1 IL22RA2 IL23R IL27RA IL2RA IL2RB IL2RG IL31RA IL33R IL36R IL36RN IL3RA IL4R IL5RA IL6R IL6ST IL7R IL9R INSR ITGA1 ITGA10 ITGA11 ITGA2 ITGA2B ITGA3 ITGA4 ITGA5 ITGA6 ITGA7 ITGA8 ITGA9 ITGAD ITGAE ITGAL ITGAM ITGAV ITGAX ITGB1 ITGB2 ITGB3 ITGB4 ITGB5 ITGB6 ITGB7 ITGB8 IZUMO1R JMJD6 KCNA3 KCND1 KCND2 KCNJ10 KCNJ15 KCNJ4 KCNN4 KCNQ1 KCNQ3 KCNQ5 KDR KEL KIDINS220 KIR2DL1 KIR2DL3 KIR2DL4 KIR2DS4 KIR3DL1 KIR3DL2 KISS1R KIT KL KLB KLRB1 KLRC1 KLRC2 KLRD1 KLRF1 KLRF2 KLRG1 KLRG2 KLRK1 KREMEN1 KREMEN2 LAMP1 LAT LDLR LEPR LGR4 LGR5 LGR6 LHCGR LIFR LILRA1 LILRA3 LILRA4 LILRB1 LILRB2 LINGO1 LMBR1L LPAR1 LPAR2 LPAR3 LPAR4 LRP1 LRP10 LRP11 LRP2 LRP4 LRP5 LRP6 LRP8 LRRC4 LRRC4C LSR LTBR LY9 LY96 LYVE1 MAG MAGED1 MARCO MAS1 MC1R MC2R MC3R MC4R MC5R MCAM MCFD2 MCHR1 MCHR2 MDGA1 MERTK MET MFRP MGRN1 MIP MLNR MMP24 MPL MRC2 MRGPRX1 MRGPRX2 MS4A4A MSN MST1R MTNR1A MTNR1B MTTP MUC1 MUC5AC MUC6 MUSK MYLK MYLK2 NCR3 NCSTN NECTIN1 NECTIN2 NECTIN3 NECTIN4 NEO1 NGFR NMBR NMUR1 NMUR2 NOTCH1 NOTCH2 NOTCH3 NOTCH4 NPBWR1 NPBWR2 NPFFR1 NPFFR2 NPR1 NPR2 NPR3 NPSR1 NPTN NPTXR NPY1R NPY2R NPY4R NPY5R NRCAM NRP1 NRP2 NRSN1 NRXN1 NRXN2 NRXN3 NT5E NTRK1 NTRK2 NTRK3 NTSR1 NTSR2 OCLN OGFR OLR1 OPRD1 OPRK1 OPRL1 OPRM1 OR1G1 ORAI2 OSMR OXTR P2RX7 P2RY12 P2RY14 PDCD1 PDCD2 PDE1A PDE1B PDE1C PDGFRA PDGFRB PECAM1 PGLYRP1 PHEX PIGR PILRA PLA2R1 PLAUR PLD1 PLD2 PLGRKT PLPP6 PLSCR4 PLXNA1 PLXNA2 PLXNA3 PLXNA4 PLXNB1 PLXNB2 PLXNB3 PLXNC1 PLXND1 PRLHR PRLR PROCR PROKR1 PROKR2 PTCH1 PTCH2 PTGDR PTGDR2 PTGER2 PTGER3 PTGER4 PTGIR PTH1R PTH2R PTK7 PTPRA PTPRB PTPRC PTPRF PTPRG PTPRK PTPRM PTPRS PTPRU PTPRZ1 PVR QRFPR RACK1 RAMP1 RAMP2 RAMP3 RECK RET RHAG RHBDF2 RHBDL2 RIPK1 ROBO1 ROBO2 ROBO3 ROBO4 ROR1 ROR2 RPSA RTN4R RTN4RL1 RXFP1 RXFP2 RXFP3 RXFP4 RXRA RYK RYR1 RYR2 S1PR1 S1PR3 S1PR4 S1PR5 SCARA5 SCARB1 SCARF1 SCN10A SCN4A SCN5A SCN8A SCTR SCUBE2 SDC1 SDC2 SDC3 SDC4 SELE SELL SELP SIGIRR SIGLEC10 SIRPA SLAMF1 SLAMF6 SLAMF7 SLC16A2 SLC17A7 SLC18A2 SLC18A3 SLC1A5 SLC2A2 SLC37A1 SLC40A1 SLC4A11 SLC6A19 SMAD3 SMAP1 SMO SORCS2 SORCS3 SORL1 SORT1 SPN SSTR1 SSTR2 SSTR3 SSTR4 SSTR5 ST14 STAB2 STRA6 TACR1 TACR2 TACR3 TBXA2R TECTA TECTB TEK TFR2 TFRC TGFBR1 TGFBR2 TGFBR3 THBD THY1 TIE1 TIGIT TLR1 TLR2 TLR4 TLR5 TLR6 TLR7 TLR9 TMED5 TMEM219 TMEM222 TMEM67 TMPRSS6 TNFRSF10A TNFRSF10B TNFRSF10C TNFRSF10D TNFRSF11A TNFRSF11B TNFRSF12A TNFRSF13B TNFRSF13C TNFRSF14 TNFRSF17 TNFRSF18 TNFRSF19 TNFRSF1A TNFRSF1B TNFRSF21 TNFRSF25 TNFRSF4 TNFRSF6B TNFRSF8 TNFRSF9 TPO TRADD TRAF2 TRAF3 TREM2 TRHR TRPC3 TRPC5 TRPM2 TRPM3 TRPV1 TRPV6 TSHR TSPAN1 TSPAN10 TSPAN12 TSPAN14 TSPAN15 TSPAN17 TSPAN5 TYRO3 TYROBP UNC5A UNC5B UNC5C UNC5D UTS2R VANGL2 VIPR1 VIPR2 VLDLR VSIR VTCN1 XCR1 ZNRF3
Column: 41421_2022_415_MOESM9_ESM.xlsx-Ligand-Receptor_pairs-Unnamed_2
Caption: multiple ligand–receptor resources from previous studies98–100 and obtained 3471 human ligand–receptor pairs (Supplementary Table **S8**)  Supplementary Table S8

Genes (44): ACTA2 CA9 CD163 CD1C CD3D CD3E CD4 CD40LG CD68 CD79A CD8A CD8B CLEC10A CLEC9A COXFA4L2 CSF1R CXCL8 FCGR3A FCGR3B FOXP3 GNLY IDO1 IL2RA IL7R JCHAIN KDR KIT KLRD1 LILRB2 LST1 MKI67 MS4A1 MZB1 PDGFRB PECAM1 PTPRB PTPRC S100A12 S100A8 S100A9 STMN1 TOP2A TPSAB1 VCAM1
Column: 41421_2022_415_MOESM3_ESM.xlsx-Canonical_markers-Supplementary_Table_S2_a
Caption: identified 15 cell types in the scRNA-seq dataset (Fig. 1b, c and Supplementary Tables **S2**)  Supplementary Table S2

Genes (34): BTG2 CD55 CSRNP1 EGR1 FAM177A1 FOSL2 FOXP1 GPR183 IFRD1 IL7R LMNA MGAT4A MYADM NEU1 NKG7 NR4A1 NR4A3 PDE4B PER1 PFKFB3 PIK3R1 REL RGCC RGPD5 RIPOR2 SKIL STAT4 TC2N TCF7 TSC22D2 TSPYL2 USP36 YPEL5 ZFP36L2
Column: 41421_2022_415_MOESM3_ESM.xlsx-Signature_gene_sets_of_T_cell-Supplementary_Table_S2_b
Caption: identified 15 cell types in the scRNA-seq dataset (Fig. 1b, c and Supplementary Tables **S2**)  Supplementary Table S2

Genes (200): ACTR3 ANAPC16 ANKRD10 ANP32E ANXA2 ANXA5 ANXA6 APOBEC3C APOBEC3G ARL6IP1 ARL6IP5 ARPC1B ARPC3 ARPC4 ARPC5 ATP5F1A ATP5F1B ATP5F1C ATP5MC2 ATP5MC3 ATP5MG ATP6V0E1 BRK1 BUB3 C11orf58 CALM3 CAP1 CAPZB CASP4 CBX3 CCL3 CCL4 CCL4L1 CCNDBP1 CD164 CD27 CD38 CD63 CDK2AP2 CHCHD2 CLIC1 CNOT9 COPE COTL1 COX5A COX6A1 COX6C COX7A2 COX7C COX8A CSNK2B CTSC CTSD CTSW CXCR6 CYBC1 CYRIB DDOST DENND2D ECH1 EDF1 EID1 EIF3C EIF3H EIF4H ELOB ETNK1 EWSR1 FKBP1A GABARAP GBP2 GBP5 GIMAP4 GIMAP7 GMFG GNG5 GPI GSTP1 GZMA GZMB GZMH HAVCR2 HCST HINT1 HLA-DPA1 HLA-DPB1 HLA-DRA HLA-DRB1 HLA-DRB5 HMGB2 HMGN1 HMGN2 HNRNPF IDH2 IFI16 IFI6 IFNG IKZF3 IL2RB INPP4B IRF9 ISG15 ITM2A KLRD1 LASP1 LAT LCK LCP2 LDHB LSP1 LY6E LYST M6PR MAP4K1 MAT2B MIF MOB1A MT2A MYL12B NDUFA13 NDUFB8 NKG7 NONO OST4 PARK7 PDCD1 PGAM1 PKM PLAAT4 PPIB PPP1CA PRDM1 PRDX1 PRELID1 PRF1 PRKAR1A PRR13 PSMA1 PSMA2 PSMA3 PSMA5 PSMA6 PSMA7 PSMB1 PSMB10 PSMB3 PSMB4 PSMB8 PSMB9 PSMD8 PSME2 PSTPIP1 PTPN6 PTPN7 PYHIN1 RAB27A RAC2 RAN RBPJ RHOA RNASEK RPN1 S100A11 S100A4 SASH3 SH2D1A SH3KBP1 SHISA5 SIRPG SIT1 SLAMF7 SLC25A5 SNRPB SNRPD2 SOD1 SPCS1 SRP14 SRP9 SSR4 STAT1 SUB1 SUMO2 SURF4 TAP1 TIGIT TNFRSF1B TPI1 TRAF3IP3 TRMT112 TSPO TUBB U2AF1 UBE2L6 UBE2V1 UBXN1 UCP2 WDR1 XRCC5 XRCC6 YWHAE
Column: 41421_2022_415_MOESM3_ESM.xlsx-Signature_gene_sets_of_T_cell-Unnamed_1
Caption: identified 15 cell types in the scRNA-seq dataset (Fig. 1b, c and Supplementary Tables **S2**)  Supplementary Table S2

Genes (6): GNLY GZMA GZMB GZMH NKG7 PRF1
Column: 41421_2022_415_MOESM3_ESM.xlsx-Signature_gene_sets_of_T_cell-Unnamed_2
Caption: identified 15 cell types in the scRNA-seq dataset (Fig. 1b, c and Supplementary Tables **S2**)  Supplementary Table S2

Genes (6): BTLA CTLA4 HAVCR2 LAG3 PDCD1 TIGIT
Column: 41421_2022_415_MOESM3_ESM.xlsx-Signature_gene_sets_of_T_cell-Unnamed_3
Caption: identified 15 cell types in the scRNA-seq dataset (Fig. 1b, c and Supplementary Tables **S2**)  Supplementary Table S2

Genes (8): CD160 CD244 CD274 CTLA4 HAVCR2 LAG3 PDCD1 TIGIT
Column: 41421_2022_415_MOESM3_ESM.xlsx-Signature_gene_sets_of_T_cell-Unnamed_4
Caption: identified 15 cell types in the scRNA-seq dataset (Fig. 1b, c and Supplementary Tables **S2**)  Supplementary Table S2

Genes (28): BAG3 CALU DNAJB1 DUSP1 EGR1 FOS FOSB HIF1A HSP90AA1 HSP90AB1 HSP90B1 HSPA1A HSPA1B HSPA6 HSPB1 HSPH1 IER2 JUN JUNB NFKBIA NFKBIZ RGS2 SLC2A3 SOCS3 UBC ZFAND2A ZFP36 ZFP36L1
Column: 41421_2022_415_MOESM3_ESM.xlsx-Signature_gene_sets_of_T_cell-Unnamed_5
Caption: identified 15 cell types in the scRNA-seq dataset (Fig. 1b, c and Supplementary Tables **S2**)  Supplementary Table S2

Genes (15): CCL5 CCR7 CD40 CD86 CXCL10 CXCL11 CXCL9 IDO1 IL1A IL1B IL6 IRF1 IRF5 KYNU TNF
Column: 41421_2022_415_MOESM3_ESM.xlsx-Signature_gene_sets_of_TAM-Supplementary_Table_S2_c
Caption: identified 15 cell types in the scRNA-seq dataset (Fig. 1b, c and Supplementary Tables **S2**)  Supplementary Table S2

Genes (34): CCL13 CCL17 CCL18 CCL20 CCL22 CCL24 CCL4 CD276 CLEC7A CTSA CTSB CTSC CTSD EGF FASLG FN1 IL4R IRF4 LYVE1 MMP14 MMP19 MMP9 MSR1 TGFB1 TGFB2 TGFB3 TNFSF12 TNFSF8 VEGFA VEGFB VEGFC VEGFD VTCN1 WNT7B
Column: 41421_2022_415_MOESM3_ESM.xlsx-Signature_gene_sets_of_TAM-Unnamed_1
Caption: identified 15 cell types in the scRNA-seq dataset (Fig. 1b, c and Supplementary Tables **S2**)  Supplementary Table S2

Genes (25): CCND2 CCNE1 CD44 CXCR4 E2F3 EDN1 EZH2 FGF18 FGFR1 FYN HEY1 ITGAV JAG1 JAG2 MMP9 NOTCH1 PDGFA PTK2 SPP1 STC1 TNFAIP6 TYMP VAV2 VCAN VEGFA
Column: 41421_2022_415_MOESM3_ESM.xlsx-Signature_gene_sets_of_TAM-Unnamed_2
Caption: identified 15 cell types in the scRNA-seq dataset (Fig. 1b, c and Supplementary Tables **S2**)  Supplementary Table S2

Genes (26): AHNAK2 ATF3 C11orf96 C1R C3 CP EDN1 EGR1 FOS FOSB HILPDA HSPA1A HSPA1B IGFBP3 JUN MDK PGF PLOD2 RRAD SOCS3 SOX4 SOX9 TGM2 VEGFA VIM ZFP36L1
Column: 41421_2022_415_MOESM8_ESM.xlsx-Sheet1-Supplementary_Table_S7_signature_gene_of_each_meta-program
Caption: Supplementary Table S7

Genes (30): ACAA2 ALDOB ANXA4 COXFA4L2 CRIP1 CRYAB CXCL14 CYB5A EEF1A1 FABP7 FXYD2 GAPDH GPX3 GSTA1 GSTA2 KHK KRT18 MIF MSRA NAT8 NNMT PCK1 PDZK1IP1 PLIN2 RBP4 RBP5 SERPINA1 SMIM24 TMEM176A TXN
Column: 41421_2022_415_MOESM8_ESM.xlsx-Sheet1-Unnamed_1
Caption: Supplementary Table S7

Paper: PMC9296597 (part 3 of 3)
